Gene lists read by software from the paper's tables and supplementary files (Rummagene). Names were converted to human gene symbols, whatever the organism studied; row order is not kept.

Genes (9): CCL2, CCL3, CCL4, CXCL10, CXCL9, IL10, IL4, IL6, VEGFA
Column: crc-22-0017-s02.xlsx-Table_S7-Table_S7_Average_and_standard_deviation_of_concentrations_of_cytokines_and_chemokines_in_the_ascites_of_syngeneic_mouse_models_of_ovarian_cancer_at_endpoint
Caption: from the spleen or the tumors/ascites, respectively, for 5 minutes prior to extracellular staining (**Supplementary Table S1**)  Table S1 contains antibodies used in flow cytometry staining of ascites/PW, spleen, and mouse ovarian tumors.Table S2 contains primary antibodies used for IHC and IF staining of mouse ovarian tumors.Table S3 contains primer Sequences used for qPCR of ovarian cancer cell lines.Table S4 contains hallmark gene list for ID8 and STOSE cancer cells.Table S5 contains M0/M1/M2 gene-sets.Table S6 contains tumor development characteristics of murine orthotopic ovarian cancer models.Table S7 contains average and standard deviation of concentrations of cytokines and chemokines in the ascites of syngeneic mouse models of ovarian cancer at endpoint.Table S8 contains average and standard deviation of concentrations of cytokines and chemokines in the plasma of syngeneic mouse models of ovarian cancer collected near endpoint.Table S9 summarizes key features of syngeneic models of ovarian cancer  Click here for additional data file

Paper: PMC9616009
